Paper: PMC11707197
Gene lists read by software from the paper's tables and supplementary files (Rummagene). Names were converted to human gene symbols, whatever the organism studied; row order is not kept.

Column: 43856_2025_731_MOESM10_ESM.xlsx-Gene_Expression-Unnamed_0
Genes (5): CD46, CD47, CD55, MUC5AC, PROCR
